Paper: PMC5729337
Gene lists read by software from the paper's tables and supplementary files (Rummagene). Names were converted to human gene symbols, whatever the organism studied; row order is not kept.

Column: leu2017159x1.docx-0-Gene
Caption: Click here for additional data file
Genes (24): ASXL1, CALR, CBL, CSF3R, DNMT3A, ETV6, EZH2, FLT3, IDH1, IDH2, JAK2, KIT, MPL, NPM1, NRAS, PHF6, RUNX1, SETBP1, SF3B1, SRSF2, TET2, TP53, U2AF1, ZRSR2
